Source: Rummagene, which extracts columns of genes from supplementary tables. Genes are given as human symbols even where the study used another organism, and not in the table's order.

Genes (160): KIF11, CD14, PRC1, BRIP1, KNTC1, CCR2, CD86, GZMM, CD3G, L1CAM, DAPP1, ATM, PTGER2, HAPLN3, CASP3, IL18BP, TFEC, LIME1, EZH2, C1GALT1C1, TIGIT, LRP1, HLA-B, CD3E, BIRC3, S100A9, NKG7, TIPIN, CD37, FOXP3, GNLY, HLA-A, DUSP2, FLT3LG, TIMM13, CCL20, CD274, NFKBIA, CD55, ARHGAP10, TPK1, PTGS1, FCGR2B, FERMT3, IL2RB, LAG3, MNDA, FCGR2A, NEFL, LCK, PARVG, GZMK, IL34, CMKLR1, CAVIN2, MRC1, AIM2, HLA-F, NUF2, CD8A, CD2, CCL3L1, TRAT1, WIPF1, FCRL6, MS4A6A, PDCD1LG2, DOCK9, ADRM1, CCT6B, PSAT1, SETD7, IARS1, CLEC5A, RGS1, SIGLEC6, NCOA4, SELL, MPZL1, PELO, PTGES2, SAMSN1, S100A8, CCR7, ST8SIA4, CSE1L, CCL4, HLA-C, CETN3, GPSM3, LRRC42, SCG2, ICOS, AHSA1, MARCO, ETS1, DARS1, ACAP1, PSAP, EXOSC9, CD27, PDGFRL, PLEK, RTKN2, GDE1, CD69, HLA-DPA1, IFI16, ESCO2, PDCD1, CTLA4, ITGA4, CCNB1, B2M, HLA-DPB1, UQCRB, GZMA, ZAP70, ITGAM, CD72, CD300E, TAP1, TAL1, SIK1, MMP12, PRSS23, APOL3, IDO1, GZMH, ITGAL, CD160, GEMIN6, STAB1, HAVCR2, FCGR3A, CXCR4, CASQ1, USP9Y, LTK, PTRH2, IL4R, C3AR1, HLA-DMB, TRIB2, LIPA, SIGLEC14, REPS1, PIK3IP1, EXOC6, CCR5, CCL5, EXO1, CFLAR, HLA-E, GPT2, ATP10D, CD3D, TAP2, ZCRB1, PTGIR
Column: mmc6.xlsx-Table_S5-Table_S5_IPS_genes_related_to_Figure_5
Caption: for a list of cancer immunity parameters (using an input list of 162 genes (**Table S5**)  Table S5. IPS Genes, Related to Figure 5

Genes (479): MYO18B, ERBB4, URB2, TRIM71, OSMR, PIGR, ENGASE, EVI5, NLRC5, PLCD1, CENPE, FNIP1, GSTK1, ZNF507, FAAP100, PPP4R4, AHSP, OR1E1, GARIN4, GPR149, ATCAY, TP73, OR1S2, KANK1, PCLO, CCNT1, TBK1, TIPE1, DOCK7, ATP1B4, SPATA13, USP32, IYD, DEPDC1B, FIP1L1, SLC38A1, ODAD3, PABPC1, SLFN11, ANO2, SREBF2, PTEN, NCKAP5, ADAMTS14, OR2G3, SUPT20H, NCF4, ABCA13, PTPDC1, PLEKHH3, TARBP1, MPDZ, SLC7A3, CLDN16, TEP1, SPTLC1, AADACL2, TASOR2, KLHL34, TP53, NAPB, PAX3, TOM1L1, RLF, BIRC3, RAD21, KIAA1210, MAP3K1, CDCA5, FGF20, TRPV5, BCOR, IFNB1, DMD, ATP6V1A, CNTNAP5, PLCD4, HMCN1, CAPN7, MTMR8, MUC17, MED9, GATA3, FH, BRD4, GUCA2B, TAF1, PIK3CD, PINLYP, ABHD12B, PTPN22, CHRNB4, HRG, KIF20B, ZNF221, SLC9A6, AHNAK2, GNLY, CSMD3, ABCA1, PCSK6, MSH2, KMT2A, CARM1, LRBA, CRYGD, GOLGA3, ZCWPW2, CCNL1, ARID5B, SH3RF2, SPAG17, PKD2L2, MET, GDE1, MSH6, CCNB1IP1, PCGF2, PPP2R2D, SCNN1G, E2F5, ASB11, ARID2, H1-3, FBXL5, USP9X, MUC4, NR2F2, CDH1, TNRC18, CALR, PIK3CA, OR10R2, DAB2IP, CDH23, ZFYVE9, SPTA1, CD276, GPS2, JAG1, SLC14A2, CARD11, TBX3, LHX8, AFDN, CHD4, IL12RB1, COL5A1, SH3BP4, NPC1L1, BBS4, ALKBH3, BDNF, TRUB1, POLE, TYMS, CHMP4A, CACNA1B, PDS5B, H2AC8, ASXL3, SLC9A9, PTPRA, ETV4, ERBB3, U2AF1, DIP2A, ZNF786, ANKRD17, ZNF350, ASTL, CD163, AR, RASAL2, EIF4A2, CMA1, ZFYVE28, CHEK2, USP54, TRAM2, SETDB1, ESCO1, SLC22A8, SOAT1, KCND1, MED13, UFSP2, ITPR3, PALB2, HSP90AB1, PPP2R1A, PTCHD1, AKAP9, NCOR1, SLC22A9, ARSB, USP34, USP16, ENPP2, KIAA0232, CSTF1, FAM217A, AFTPH, DNAH5, PIK3C2G, SBF2, STAG1, LRRN2, TSHZ2, MASTL, COL21A1, TPR, AP2M1, IL6ST, MRPL1, MTPAP, NPAP1, DCHS1, DYNC1H1, MGARP, RNF10, PTPN2, CUL7, PRKDC, ESRRB, ANKRD52, ATXN10, RYR2, CDHR1, PDGFRA, EPX, GPR139, MYH9, PDE1A, SLC12A9, EPC1, CCDC146, CREBBP, DENND2C, NCOA2, L3MBTL1, OBSCN, RB1, CAMKK2, OSBPL6, MTCL1, DCUN1D1, ST6GALNAC6, ABRAXAS1, ACER1, ASXL1, NUBPL, CELSR1, ZSCAN20, ESR1, TCAIM, ROS1, KMT2C, ALPK2, MYCL, PCDHGB2, RAD50, SAP130, GUCA1B, SLCO1B1, USP42, EWSR1, ASIC5, ZSWIM6, HTR1A, GRK3, VPS35L, LRIG3, CDH11, TRPV4, TRIM47, GNAS, EPHA5, MAP2K4, ZDHHC15, FMO2, BLTP1, CNOT1, DBT, GPRC5C, DDX41, GRXCR1, IFNGR1, ZNF620, KDM4B, HUWE1, FGG, CTTNBP2, ATP2B3, SETD2, NPY, PGLYRP3, AKAP13, TMC8, LRP1B, MROH2B, MYH7, OLIG2, EPHB2, NRXN2, OR10AG1, HSP90AA1, SLC38A9, AGTR2, DENND4B, ATAD2B, PRKCQ, PWP2, TTN, OR2Z1, PIK3CB, HERC2, STK36, NYX, OR2D2, GRM6, BRD9, RIMBP2, POLA2, ADNP, TMPRSS9, KIF21B, CACNA1D, APEX1, IARS1, KIRREL2, NFE2L2, FANCM, DDX3X, VWC2L, NKAPD1, SSRP1, BTBD9, NEB, GPBP1L1, PDE11A, TNNI2, CROCC, DNAH10, ARHGEF12, NCSTN, RAD51AP2, CDC42BPA, CCN6, MGAT3, MRPL50, EPHA7, ARL13B, WAC, PANK4, TSC1, H3C7, CCDC27, RPL36, HAX1, TSSK6, HOOK3, DNM2, PLEC, ZNF521, LRRIQ4, NIT1, SUFU, IPO7, BUB1B, SEC24D, LRRC7, OR2C1, MAML2, FASTKD2, SCARF1, PEX7, EVC, COL4A1, NFKBIB, KCNA5, R3HDM1, LEP, HDC, TIFA, LRCH3, RELN, GPD2, CACNA2D4, LCE2D, MALT1, DHX29, WNK1, COL11A1, MAN2B1, SIPA1L3, MUC16, ARSL, KEL, EP400, ASXL2, TBC1D12, OR2AK2, CHCHD3, TEK, OR9A4, BRCA2, XIRP2, SF3B1, MAT2B, MICAL3, MATR3, ZNF462, ACTL6B, MED12L, RNF213, CHD2, SARAF, FBXO11, FLT3, ANKRD45, CSMD1, RTL9, GABRA2, PRODH2, DOCK10, KMT2D, FBP1, OR5B12, PIWIL4, UNC13D, ATM, PPP1R1C, PXMP2, IRF2BP2, HECW1, FANCE, MTNR1B, PAPPA, DCAF6, CD1E, POLD1, DLAT, FOS, CAPN13, FGFR2, F10, TP63, PPP1R9A, SLC4A7, TAS2R1, FAT3, ZNF704, NPAS4, GDPD3, GSPT2, EXT1, DMXL2, VIM, RDH12, MAGEE2, SLC17A5, DZIP3, EVPL, COL6A3, CNTRL, DNM1L, TRIOBP, CMTR2, ASPM, CD72, FAM47E, GIGYF2, GHR, CDC73, DNAH11, CEP350, PPP2R5A, ITGB4
Column: mmc7.xlsx-Table_S6-Unnamed_2
Caption: Technologies as previously reported (Murtaza et al., 2015). Multiplex primers sequences are shown in **Table S6**  Table S6. Targeted Sequencing Primers, Related to Figure 6

Genes (397): PLCD1, BIRC3, CTTNBP2, MGAT3, NCSTN, WAC, KEL, U2AF1, CHEK2, PEX7, TP63, GNAS, ABCA13, SIPA1L3, ITGB4, ARSL, TMC8, PDS5B, SBF2, CD1E, ASXL3, ESR1, OR2D2, TRUB1, FGG, LHX8, NR2F2, FGFR2, ASTL, ZFYVE9, BLTP1, LRIG3, CDH1, CMTR2, ASXL2, SLC4A7, ATP1B4, RDH12, NKAPD1, CDH23, FBXO11, KMT2D, ZFYVE28, LRRN2, RB1, PCDHGB2, SCNN1G, GOLGA3, HAX1, MAP3K1, BBS4, ENGASE, CMA1, MRPL50, AFDN, ZNF704, PIK3CD, IL12RB1, SREBF2, MROH2B, ZNF521, OBSCN, ABHD12B, AKAP9, SPTA1, ERBB3, USP42, ATXN10, BUB1B, MAML2, FASTKD2, ODAD3, DEPDC1B, R3HDM1, ACTL6B, AR, KIAA0232, DCUN1D1, TRIOBP, COL5A1, AKAP13, COL4A1, HRG, EPX, RAD21, MET, PIGR, TIPE1, OR2Z1, FMO2, DOCK7, HUWE1, ATAD2B, NEB, AHNAK2, CREBBP, FOS, GSPT2, DNAH5, EPHB2, KCND1, ASB11, DNAH11, CD276, ZCWPW2, E2F5, ACER1, AADACL2, PXMP2, KIF20B, MAN2B1, PALB2, TYMS, POLE, SCARF1, DZIP3, DENND4B, BDNF, MAT2B, FAM47E, CAPN7, HMCN1, PLEKHH3, MAGEE2, FAAP100, GARIN4, SLFN11, CALR, EVPL, TOM1L1, UFSP2, POLD1, CAMKK2, ST6GALNAC6, USP9X, GATA3, ZSCAN20, OR10R2, KMT2C, PTCHD1, CDHR1, RNF213, LRP1B, TEK, ALKBH3, SLC7A3, UNC13D, PCGF2, PIK3C2G, PPP4R4, MATR3, RASAL2, NAPB, TBK1, PIK3CA, MRPL1, USP16, TSC1, CUL7, GDPD3, SETD2, TRAM2, PIWIL4, GUCA1B, LRRC7, EPHA5, SLC22A8, TRPV4, MUC17, RYR2, TASOR2, PAX3, DMXL2, ARID5B, PDGFRA, GABRA2, SSRP1, CEP350, RIMBP2, DENND2C, CDC73, KIAA1210, SLC12A9, PPP2R5A, TIFA, PRKDC, CHD4, CLDN16, LRRIQ4, GRXCR1, ARID2, TRIM71, GPR139, XIRP2, ASIC5, FLT3, RELN, FANCM, DLAT, NUBPL, SOAT1, ALPK2, ERBB4, SF3B1, DIP2A, TNNI2, FIP1L1, ATM, USP54, H1-3, DNM1L, ARSB, ESCO1, SLC38A9, CARM1, CCNB1IP1, NCOR1, PTEN, CELSR1, CROCC, BCOR, ZSWIM6, IYD, DAB2IP, TP73, NYX, IRF2BP2, CAPN13, MED12L, OR1E1, NPAS4, AP2M1, NPC1L1, F10, GPS2, KLHL34, VIM, SLC14A2, OR10AG1, PRKCQ, PPP2R2D, ANKRD45, ADAMTS14, ANKRD17, RAD50, ZNF620, MYH7, SLCO1B1, GSTK1, CDC42BPA, IFNGR1, CNTRL, OR1S2, ARL13B, PIK3CB, PTPDC1, MPDZ, ZNF507, PANK4, SLC17A5, PLEC, CSTF1, SETDB1, PWP2, PGLYRP3, TARBP1, DYNC1H1, RPL36, KANK1, ATCAY, CCN6, GPR149, TSHZ2, SLC22A9, ESRRB, DDX3X, SUPT20H, ZDHHC15, STK36, KIRREL2, HERC2, GUCA2B, PTPRA, ADNP, TEP1, TM9SF1, ATP2B3, EXT1, TTN, CNOT1, OR2G3, EVI5, PKD2L2, TRPV5, ENPP2, SEC24D, OR9A4, GNLY, CACNA2D4, TAS2R1, LEP, PDE11A, PDE1A, COL6A3, MYH9, MUC16, EVC, CD72, LRCH3, PPP1R1C, CACNA1D, NPAP1, VPS35L, DCHS1, GHR, DNAH10, OR2C1, ANKRD52, ASPM, OR2AK2, IFNB1, MGARP, PLCD4, CDCA5, DOCK10, TBC1D12, KIF21B, MTMR8, BRCA2, SH3BP4, EIF4A2, MUC4, KCNA5, DCAF6, SLC38A1, MTPAP, FNIP1, USP34, USP32, TBX3, HDC, DHX29, MALT1, CCNT1, L3MBTL1, FH, ZNF221, SH3RF2, MSH2, PPP1R9A, NFKBIB, TAF1, SLC9A6, FAT3, PPP2R1A, EP400, MSH6, MYO18B, PTPN22, GRK3, NLRC5, URB2, H2AC8, DDX41, OR5B12, PAPPA, H3C7, SPATA13, ANO2, HTR1A, TP53, COL11A1, CHCHD3, COL21A1, DMD, MTCL1, MYCL, CSMD1, CACNA1B, MTNR1B, NCOA2, AGTR2, SLC9A9, IPO7, OSBPL6, NIT1, LCE2D, DBT, KDM4B, TMPRSS9, CDH11, ATP6V1A, MICAL3, TNRC18, VWC2L, CARD11, FBP1
Column: mmc4.xlsx-Table_S3-Unnamed_3
Caption: 1,000× for 71%–100% of samples for amplicons across 464 mutations (average, 46.4/case; range, 16–127) (**Table S3**)  Table S3. Targeted Amplicon Sequencing Mutations across Samples, Related to Figure 3

Genes (107): CREBBP, STAG2, BRAF, PRDM1, CDKN2B, PTEN, PDGFRA, CUX1, APC, TET2, CHEK2, FRAS1, BAP1, FOXP1, CDH1, NF2, ESR1, MAP3K1, NF1, IGFN1, PIK3R1, ZNF703, GATA3, CBFB, BRCA1, CTCF, CASP8, FOXO3, ERCC4, HRAS, KMT2C, ERBB2, AXIN1, ARID1A, FSIP2, SMAD4, AKT1, CDK6, ZFP36L1, AKT2, CBLB, PBRM1, EGFR, EDC4, MLH1, NRAS, DNMT3A, ATM, RUNX1, FBXW7, CCNE1, ARID1B, FOXA1, PREX2, RB1, MDM2, GNAS, SMARCA4, MAP2K4, CTNNA1, CCND1, CIC, STK11, PIK3CA, NOTCH1, IGF1R, FGFR2, CDKN1B, NCOR1, ATR, TBX3, PHF6, MSH2, CNOT3, CCND3, AFDN, TBL1XR1, AGTR2, SF3B1, XBP1, BUB1B, USP9X, BRCA2, ECT2L, KDM6A, PALB2, MED23, MEN1, CDKN2A, BCOR, SPEN, SETD2, KMT2D, TP53, ASXL1, GPS2, ATRX, ARID5B, RHOA, KRAS, ERBB3, NOTCH2, AGRN, PMS2, OSBPL3, ZNF217, MYC
Column: mmc5.xlsx-Table_S4-Table_S4_List_of_breast_cancer_and_non-breast_cancer_driver_genes_related_to_Figure_4
Caption: individual metastasis were either stem or clade. We focused our analysis on mutation drivers (**Table S4**)  Table S4. List of Breast Cancer and Non-breast Cancer Driver Genes, Related to Figure 4

Genes (515): TSC2, CLP1, ABL2, EML4, SRSF3, JAK1, ITK, NCKIPSD, NBN, DDX5, AFF4, TSC1, TLX1, FGFR3, SFRP4, ZFHX3, FES, HNRNPA2B1, SRC, GNA11, PPARG, LSM14A, THRAP3, LHFPL6, PLAG1, STIL, H4C9, CXCR4, BTG1, ROS1, PDGFRB, IGL, POU2AF1, BCL9L, MSI2, SYK, PAX5, BMPR1A, IKBKB, EZH2, POU5F1, SHTN1, ARID2, MDM4, MSN, FEV, QKI, HSP90AB1, HOXC11, CHD4, POT1, FLCN, TFE3, ARHGAP26, KIT, SFPQ, BCL7A, NFKB2, REL, WRN, ACKR3, NFIB, JUN, FLT3, RANBP17, PRKAR1A, MAP2K2, HOXA11, HLF, MLLT11, EZR, MECOM, ATP1A1, CDK4, TRIM24, PRRX1, MYCL, LMNA, MET, KDM5C, HEY1, ABL1, LEF1, ARHGEF12, IRF4, FLT4, RANBP2, AXIN2, ETV4, EXT1, TTL, ETV6, IGH, NRG1, RET, STAT5B, TRAF7, AFF3, ZNF384, BCR, TP63, TERT, NT5C2, TENT5C, NUTM1, TAL1, RAD51B, FIP1L1, CIITA, CREB1, MYD88, PAFAH1B2, PTCH1, NFATC2, NCOR2, PAX8, RBM10, ZCCHC8, KTN1, PATZ1, GPC3, LRP1B, PML, PTPRK, USP8, SRGAP3, NUTM2A, IL6ST, CDH11, CARS1, SDHC, PTPN13, CNBP, BRD4, DROSHA, MAP3K13, SBDS, ERCC3, RUNX1T1, NCOA2, CREB3L1, FAT4, MAX, IDH1, USP6, PRDM16, BRIP1, LIFR, DAXX, NKX2-1, BCL3, MN1, IDH2, MNX1, RSPO2, COX6C, FBXO11, P2RY8, LRIG3, KCNJ5, NPM1, ALK, SETBP1, ZBTB16, SOCS1, TAL2, CALR, TRIM27, OLIG2, KDSR, XPA, PWWP2A, DDX6, DNM2, ZNF331, NTRK3, TMPRSS2, SH2B3, CCNB1IP1, BLM, ERCC2, KMT2A, SSX4, FGFR1, SS18, PBX1, CEP89, ATF1, APOBEC3B, FSTL3, MTCP1, MYOD1, KDM5A, FAM131B, GOLGA5, SMARCE1, MLLT1, NSD1, FANCA, IGK, TCF12, CSF3R, EPAS1, IKZF1, SRSF2, FOXO4, CARD11, RAF1, GRIN2A, MLLT6, LASP1, DDX3X, TFRC, PHOX2B, MSH6, KIAA1549, HMGA2, GAS7, NR4A3, TNFRSF17, NCOA4, PTPRB, PAX7, RPN1, LZTR1, SDC4, PTPRT, FOXL2, ACSL3, EXT2, HSP90AA1, HMGA1, TPM4, RNF43, NCOA1, MYH9, HERPUD1, H3-3B, SMAD3, TGFBR2, ERG, DICER1, LCP1, PTPRC, HOXC13, MED12, YWHAE, FANCE, BCL11A, ETV5, STAT3, SOX2, NAB2, CRLF2, HOXD13, SLC45A3, CEBPA, SUZ12, LPP, UBR5, EIF4A2, FCGR2B, SDHD, KLF6, RSPO3, CDC73, TRIP11, CHCHD7, KAT6B, RAC1, PPP2R1A, SMAD2, AFF1, FGFR4, JAZF1, HIF1A, FH, BIRC3, ARNT, NUTM2B, CREB3L2, AKAP9, CRTC1, EIF3E, CCDC6, EWSR1, CHIC2, CD79B, RBM15, CD274, GNAQ, HOXD11, BCL10, ACSL6, SDHB, TCEA1, BRD3, NFKBIE, TPR, TCF3, U2AF1, MAP2K1, FLI1, TRD, KDR, RPL10, PPFIBP1, MAF, AR, RARA, FNBP1, FAT1, IL7R, NONO, CD74, SET, MYH11, KIF5B, PTK6, PDCD1LG2, CAMTA1, MALT1, RALGDS, FAS, MPL, ASPSCR1, ZRSR2, TCL1A, LCK, ZMYM2, ETV1, MAPK1, CD79A, CTNNB1, ACVR1, RPL22, PAX3, BCL11B, SDHA, ALDH2, RPL5, PRCC, PCSK7, WT1, CBL, MRTFA, PICALM, CDX2, FUS, LMO2, FANCG, TRIM33, WAS, DCTN1, ATIC, GMPS, JAK3, SNX29, TRA, ERC1, SPECC1, XPC, FCRL4, RABEP1, MTOR, DDB2, KLK2, CYLD, TPM3, RAD21, ETNK1, FUBP1, HLA-A, HOXA9, KLF4, ELN, WDCP, NFE2L2, TSHR, FOXO1, MLLT10, ATP2B3, DDIT3, COL1A1, TFPT, FANCC, CNTRL, PIM1, NSD3, KAT6A, DDX10, DNAJB1, NDRG1, TET1, NUP98, CRTC3, TRB, IL2, HOXA13, BCORL1, TLX3, MLF1, MITF, PPM1D, RNF213, TNFRSF14, MYCN, CDK12, BCL9, STRN, PLCG1, RAP1GDS1, WIF1, SS18L1, MYO5A, CLTCL1, SSX2, PPP6C, SH3GL1, PRKACA, EP300, SMARCB1, STAT6, JAK2, CANT1, CLIP1, IL21R, BCL6, ELK4, BCL2, MUC1, AMER1, RHOH, DDR2, CCND2, LMO1, PRF1, SMO, SMARCD1, NACA, H3C2, EPS15, FANCD2, PMS1, FANCF, NUMA1, CLTC, GOPC, GATA1, SDHAF2, VTI1A, NUP214, GATA2, ERCC5, LYL1, SPOP, SALL4, PDGFB, VHL, PSIP1, HOOK3, NSD2, PER1, COL2A1, PDE4DIP, CBLC, RECQL4, SSX1, KNL1, CDKN2C, MUTYH, ZNF521, MLLT3, XPO1, MYB, TAF15, OMD, DEK, MAFB, PTPN11, HNF1A, H3-3A, POLE, ELF4, SND1, NTRK1, TOP1, NIN, GPHN, KEAP1, TCF7L2, TRRAP, EBF1, CBFA2T3, ELL, PIERCE2, ABI1, B2M, ERBB4, TFEB, RMI2, SUFU, SLC34A2, BTK, FHIT, PCM1, MAML2, TFG, WWTR1, CEP43, ACVR2A, TMEM127, TNFAIP3, CACNA1D, HIP1
Column: mmc5.xlsx-Table_S4-Unnamed_1
Caption: individual metastasis were either stem or clade. We focused our analysis on mutation drivers (**Table S4**)  Table S4. List of Breast Cancer and Non-breast Cancer Driver Genes, Related to Figure 4

Paper: PMC6546974
